Gene lists read by software from the paper's tables and supplementary files (Rummagene). Names were converted to human gene symbols, whatever the organism studied; row order is not kept.

Genes (407): CHODL, CPNE4, PTHLH, LGI2, SLC17A7, ZBTB14, CACNB2, NETO1, GREM2, LSM11, SLC2A6, GCNT2, EIF4E2, RTN1, PWWP2B, ATP2B2, ICAM5, KCNMB4, COPG1, TNPO2, GRM7, SCN3B, GPR12, LRRTM1, ACTN2, MATK, VGF, PLVAP, PDE4D, KCNS2, SYT13, TMEM121B, CHCHD4, MARK1, NOS1, HABP4, DUSP4, RGS4, ASIC2, MCF2L, CNKSR2, MKRN3, RPH3A, RARB, HPCA, SCN2B, ABCC8, SCN8A, NRGN, CALCA, NPTX2, CAMK4, PALM2AKAP2, GSK3B, STX1A, ENC1, NPY5R, GABRD, TESC, PDGFB, ABLIM1, LMO3, RAI14, COBL, RBFOX2, MAF, PRKCH, ITPKA, INPP4B, AGAP3, SNCA, KCNQ5, NECTIN3, MAPT, CX3CL1, TTL, TBR1, DOK4, SGSM1, FBXO31, MOXD1, OCIAD2, FBXW7, FSD1, PTPN5, SLC7A8, NEDD4L, SLC24A3, GJA5, PLD3, SLC1A6, GRIN1, STXBP1, ITSN1, SMPD3, PCLO, PPP3CA, WDR37, RASL11B, PNCK, FLRT3, GLRA2, CYP46A1, RTN2, DOC2B, ISYNA1, PRKAA2, IGF1, KHDRBS3, CUL2, SERTAD4, AKT3, USP12, RAB27B, RAB3B, MYL4, TPM3, RELN, TAMALIN, SOCS2, NRXN3, CADPS2, NUP58, CACNB1, CELSR3, RASGEF1C, RGMB, OSBPL3, CALN1, CRYM, SNAP91, CPNE8, TNNC1, EGR2, KCND2, GRIA1, KIF3C, MYO1B, TRHDE, BCL11B, PPP1R1B, RAB3D, RYR3, CHORDC1, NCS1, IMPDH1, CAMK2B, AKAP6, PLXND1, LST1, SLIT3, SMARCA2, FGF9, MKRN1, ADCY1, KLF16, RXRG, TIPE1, PAK6, ARFIP2, NPY, CXADR, NEGR1, SCN4B, RBFOX1, DPYSL5, ARHGDIB, PGR, CACNG2, SYNRG, CNIH3, RBBP7, BAIAP2, FST, RSPO2, MMP24, DGCR8, RAC3, CDHR1, MEF2C, NFX1, RAB40B, VIP, CCK, PTPRR, THSD7B, FXYD5, LPL, CHGA, FIBCD1, NR4A2, CDC42EP3, PLK2, GPR83, KCNQ3, FEZF2, ATP2B3, COL6A1, RGS2, DGKZ, CSRP2, FOXJ3, STOML1, ARAF, VKORC1L1, CELF1, MGAT4B, GNB5, KCNAB1, SFXN3, CHGB, PREP, CBLN4, REM2, KLF5, BASP1, GRIA2, NPTX1, LGI1, EML5, MAP3K12, PGBD5, BDNF, PRRT1, GRM8, NANOS1, EPHA5, FOXP2, WFS1, PCDHB8, PBX2, CBARP, SYNE1, GPR26, TIAM2, DBN1, GUCY1A1, FBXL2, JPH3, NECAB1, RGS9, KIFC2, SLC35F4, EGR4, KCNIP2, WDR17, CACNA2D3, CDH7, CAMK1D, PLCL2, LDB2, TMEM74, FCHO1, YPEL1, REEP1, SIPA1L1, PCNX1, INPP4A, ADARB1, L1CAM, CACNB3, ACTR3B, JPH4, SOWAHB, FGF13, GRIA3, CAMK2A, RTN4RL1, OTUB1, DCLK1, CELSR2, SPOCK3, CPNE5, ATP10A, MYO5A, RASGRP1, PDE10A, GABRB3, MN1, SEZ6, FRAT2, FOXP1, CCDC9, DIRAS2, KCNQ2, IVNS1ABP, MAPK1, EGR3, CACNA1B, RPS6KL1, NOS1AP, NEFM, CXCL12, EPHA7, CCKBR, ATF2, HTR1B, CACNG5, PDP1, DLG3, SGPP2, PLXNA2, SYNDIG1L, RNMT, CAMKK2, CISH, PLXDC1, SLC4A3, ASPH, LRRC3, ECEL1, CACNG3, TSR2, GPR6, LIN7B, PDE1A, GRIP1, SGTB, TARDBP, NR4A3, INHA, KLHDC1, DLGAP4, MPP3, EFNA3, PPM1H, PTPRN2, KCNH1, CLSTN3, ITPR1, SORCS3, NPY2R, DAPK1, CACNA1A, IPO4, APAF1, LYNX1, NELL2, EPHB6, CAMK1G, MYH10, FRMD3, PTPRK, CHRM1, FBXO9, SMYD5, PACSIN1, LMTK2, MTMR9, RBMS3, PWP2, TCF20, FLOT2, SCN1A, PCSK2, DNAJB5, MEF2D, CPLX2, NFATC2, CRHBP, PRKCE, HS6ST2, AP2B1, CRMP1, STK32C, DUSP14, ATP2B1, CNTN4, TRPM2, SH3RF3, IFNGR2, CACNA1H, PDLIM7, PPARGC1B, TTC19, MYT1L, CDH8, PDE2A, SHANK3, PITPNM3, KCNV1, SYT9, IQSEC2, ARMC8, ARG2, RIN1, CDH13, EGFL7, NRG3, OLFM1, GNG2, DGKG, NECAB2, CNR1, TACR3, RERG, KCNT1, ARHGAP20, HOMER1, GBA2, SGIP1, OLFM2, ATP6V0C, PRRT3, LRRTM3, TRPC3, CALY
Column: NIHMS661879-supplement-10.xlsx-Turq_NeuronEnriched-Gene
Caption: including Drd2, Drd1, Gpr6, Actn2, Pde10a, Adora2a, Ppp1r1b (Darpp-32), Cnr1, and Rgs9 (Figure 7H; **Supplemental Table 2**)

Genes (132): ITPKA, CCN2, TAMALIN, NELL2, EIPR1, GMPR, SRF, FOXP2, GRIA2, PGAM2, FOXP1, GRM8, MTPN, PLXDC1, TIAM2, SMPDL3A, YAP1, ARHGDIB, DUSP14, RGS4, ETV1, GALT, SYNCRIP, SLC1A2, NUP58, SERTAD1, DUSP3, ENC1, MYL4, ACTN4, DGAT2, CREM, CX3CL1, MAS1, P4HA1, MARK2, BDNF, RGS14, PLD3, SORT1, TMEM121B, EXTL1, GPM6B, KHDRBS3, EPHB6, RAB40B, NEDD4L, DUSP6, ELMO2, LIN7B, IVNS1ABP, RAB3D, PMEPA1, CXCL12, ADORA1, NPTX2, TBR1, NHP2, LDB2, GPD1, TTYH1, CAMKK2, SYT9, SH3BGRL3, CAMK2B, HOMER1, MZF1, JUNB, NGEF, SYNRG, SLIT3, IGFBP6, RIN1, HEBP1, SYT13, WWC1, TESC, RSPO2, PCLO, DCLK1, IGFBP4, REEP1, CCKBR, RAI14, EPHA7, PPP3CA, RAP2B, BAIAP2, ARHGEF2, ARC, TIPE1, EPN2, MAN2A1, SDCBP, TLCD4, CALN1, SPRED2, EGR4, POU3F1, EGFL7, USP5, RMND5B, DAPK3, GNB5, STX1A, RFX1, PRKCE, ATP2B2, BRMS1, NPTX1, DAZL, RASGRP1, TYRO3, EGR1, COL6A1, RASL11B, ERF, NRGN, ITPR1, ARHGAP20, ETV5, CRYM, SRD5A3, PCSK2, GPM6A, KCNIP3, HTR1F, FEZF2, PLEKHG5, SOX5, CCND1, HS6ST2
Column: NIHMS661879-supplement-10.xlsx-Turq_GluCtxNeuron-Gene
Caption: including Drd2, Drd1, Gpr6, Actn2, Pde10a, Adora2a, Ppp1r1b (Darpp-32), Cnr1, and Rgs9 (Figure 7H; **Supplemental Table 2**)

Genes (38): DIO2, HOMER1, SLMAP, SRM, DBP, KCNQ2, NGEF, CNR1, ATP2B2, DRD2, CX3CL1, MBTPS1, PPP3CA, KCNAB1, HPCA, ITPR1, PPP1R1A, USP2, CACNA2D3, PDE1B, MYT1L, PLCB1, RAP1GAP, GNB5, CAMK2A, RGS14, RGS4, POU3F1, RXRG, AP1S1, GABRD, CORO2B, ADORA2A, CAMK2B, KCNK2, BAIAP2, PTPN5, SEZ6
Column: NIHMS661879-supplement-10.xlsx-Turq_HDMousePtStriatum-Gene
Caption: including Drd2, Drd1, Gpr6, Actn2, Pde10a, Adora2a, Ppp1r1b (Darpp-32), Cnr1, and Rgs9 (Figure 7H; **Supplemental Table 2**)

Genes (150): NOTCH4, GPM6A, ACSL6, SLC1A2, RBFOX2, PLA2G4B, EGR2, HTR4, PLCB1, NUMBL, CCK, ALK, NAT1, GPR158, ESD, GJA9, MBP, ADSL, KLF5, MAL, RYR3, PDLIM2, INPPL1, DAAM2, GRIP1, CALY, INPP4B, INPP4A, AGER, GSK3B, GRM4, CPLX2, STX1A, CHGB, EGR1, ADRA1A, NOS1, IGF1R, BLOC1S1, GRM7, GJA5, PDYN, NRGN, TACR3, EGR4, GRIA3, NRG1, PPP2R2B, GRIA1, TFRC, GRIK5, IGF1, LGI1, VDR, NR4A2, UGT8, DGCR8, LSM2, IL10RA, UHRF1, NPY, EGLN1, DAAM1, GRIA2, PPIL2, RELN, SLIT3, SRR, FZD3, HTR6, FGF22, CALCA, MAPT, ACE, GRIN2C, MOBP, CNR1, GNPAT, CLDN5, CCKBR, POU3F1, PIWIL2, AGPAT1, CHRM1, ATF6B, UCP2, TBP, SLC1A1, SLC25A1, PLXNA2, WFS1, NR2E1, PER2, HS6ST3, HTR1A, DRD2, SLC1A6, INPP5A, HOMER1, HRH1, VGF, DGCR6, MED15, HTR1B, GDNF, NOS1AP, GRM8, CD4, CHODL, EGR3, GFRA1, IMPA2, HSPA1A, RXRB, BASP1, PPP3CA, ABAT, PER1, PRKCA, NRG3, PIK3R2, WNT2B, SIRT5, CHGA, PDE7B, PER3, LST1, CLOCK, DUSP6, FGFR3, CCR5, PRODH, BDNF, GABBR1, CHAT, SMARCA2, TRMT2A, FGFR2, ADORA2A, NEFM, SLC25A27, GNB1L, GRIN1, PPP1R1B, CACNA1A, RGS4, FOXP2, L1CAM, PIP5K1B, RTN4
Column: NIHMS661879-supplement-10.xlsx-Turq_SchizophreniaRelated-Gene
Caption: including Drd2, Drd1, Gpr6, Actn2, Pde10a, Adora2a, Ppp1r1b (Darpp-32), Cnr1, and Rgs9 (Figure 7H; **Supplemental Table 2**)

Genes (70): CACNA1B, IMPDH1, IGSF8, CELSR2, CACNA1A, CAMK2B, EPN1, NPY, CACNA2D3, DLGAP4, L1CAM, CLPTM1, PTPRR, EPN2, DMWD, DAB2IP, RFNG, NELL2, OLFM1, HDAC5, KLC2, KCNJ4, CSNK1G2, CACNB3, SLC7A8, PLD3, ADGRL1, KLK6, FCHO1, DLG3, IGFBP4, SSBP4, BCAN, PDXK, STXBP1, SLC4A3, PACSIN1, PTPRF, FASTK, TNIP1, EDNRB, GRIN1, KIFC2, CX3CL1, PALM, SMARCD1, ICAM5, GIT1, CARM1, SEC14L1, PTMS, SCN8A, STARD10, TRAK1, CDK16, NRGN, EGLN1, CORO2B, CRMP1, FLOT2, ABCB9, THRA, UBTF, YPEL3, STX1A, CACNG2, ADORA1, APC2, GRIK5, H1-10
Column: NIHMS661879-supplement-10.xlsx-Turq_GlutatmatergicSynapse-Gene
Caption: including Drd2, Drd1, Gpr6, Actn2, Pde10a, Adora2a, Ppp1r1b (Darpp-32), Cnr1, and Rgs9 (Figure 7H; **Supplemental Table 2**)

Genes (52): SLC4A3, HACD2, CYLD, DGKB, RGS14, KCNAB1, RARB, SMARCD3, EML1, AP3B1, PDYN, DUSP14, ENTPD6, DOCK4, GPR6, ADRA2C, YPEL1, ACTN2, GRIK5, SPOCK3, CDHR1, RYR3, STXBP1, GNG7, NNAT, GUCY1A1, TLE4, RGS9, CACNA1H, HPCA, RXRG, MLF1, TPBG, DACH1, PIP5K1B, ATP2B1, DAAM1, MN1, PLK2, DBN1, SIX3, POU3F1, PPP1R16B, PBX3, NPY, LPL, RAB40B, CORT, PPP1R1A, ADORA2A, IVNS1ABP, PDE1B
Column: NIHMS661879-supplement-10.xlsx-Turq_CaudateHumanChimp-Gene
Caption: including Drd2, Drd1, Gpr6, Actn2, Pde10a, Adora2a, Ppp1r1b (Darpp-32), Cnr1, and Rgs9 (Figure 7H; **Supplemental Table 2**)

Genes (38): RGS14, GRM7, WIF1, SLC4A3, SLITRK5, PGBD5, DUSP4, PPP3CA, BAIAP2, ITPKA, DUSP6, KCNQ2, HPCA, ENC1, SCN3B, CNR1, VGF, PCLO, GRIA3, PLK2, DOCK4, EPHA5, EGR4, GRIA1, ST6GALNAC5, EGR3, ACTR3B, TNFRSF21, SLC8A2, DLG3, ATP2B1, AGAP2, IDS, CNKSR2, CUL2, KCNAB1, ASB6, BCL11B
Column: NIHMS661879-supplement-10.xlsx-Turq_DownADSynapticTransmission-Gene
Caption: including Drd2, Drd1, Gpr6, Actn2, Pde10a, Adora2a, Ppp1r1b (Darpp-32), Cnr1, and Rgs9 (Figure 7H; **Supplemental Table 2**)

Genes (98): PDE4D, DUSP3, FGF13, DLG3, TNFRSF21, CHST3, PLD3, CLK3, TBL1X, KIF3C, CRMP1, KIF1B, NELL2, CDK16, PDE1B, GNB5, UBE2S, NHP2, NECTIN3, MEF2D, ARHGEF2, RTN1, GABRD, ITPKA, SCN2B, ANK2, GRIA1, CDK20, PTPRN2, SLC25A4, APC, MAPT, NAPA, PLCL2, MAPK1, CACNB2, PRKCZ, KCNJ4, DGUOK, NTRK3, P2RY14, CDC42EP3, SLC17A7, WARS1, ACTA1, HPCA, CX3CL1, RGS4, CCK, ADD1, ADAM23, SCAMP5, CSNK1D, UBE2G1, POLB, MAPK9, TOM1L2, PIP5K1B, ATP2B2, HCCS, ATF2, RAP1GAP, PTPRD, CALR, IDS, CAMK4, LARGE1, OLFM1, CDK8, RPS6KA3, MEF2C, EFNA3, SLC1A1, RXRB, ZFHX3, GABRB3, INPP4A, NRGN, SMARCA2, PTPRR, CCKBR, CRYM, BCL2L2, TEF, WHR1, MDH1, RGS6, PTPN11, ATP6V0C, USP12, UBTF, PDK2, CACNB1, GRIK5, PLAT, WWP1, DHCR24, RTN4
Column: NIHMS661879-supplement-10.xlsx-Turq_DownAgingMiitochondria-Gene
Caption: including Drd2, Drd1, Gpr6, Actn2, Pde10a, Adora2a, Ppp1r1b (Darpp-32), Cnr1, and Rgs9 (Figure 7H; **Supplemental Table 2**)

Genes (295): USP54, CHPT1, ETFA, PRDX4, TOB2, TMEM38B, GPLD1, PEX7, EVC2, RGS1, HMGN5, MCC, ANTXR1, CEBPB, CIDEA, CD151, MXD4, VIM, CHI3L1, ANGPTL4, CKLF, AGTRAP, PCDH10, CCDC3, SPIRE1, P2RX7, ITPKC, COPZ2, BCL6, TDRD3, EIF4EBP1, SPR, SCP2, RAB5A, SON, CDKN1B, MIER1, OXNAD1, COLGALT2, LMCD1, ANKRD6, HBP1, DTNA, SDF2, SMPD1, RBL2, IRGM, BBOX1, STAT3, SNRK, WIPI1, GREB1, ITGAV, CD14, PDK4, MDK, RIPK1, ANXA5, HSPA8, VAV3, FXYD1, TLCD5, SORBS1, AQP4, IRF1, RNASET2, GNAI2, CBS, ANXA2, SAP30, MBOAT2, SFRP1, ROM1, COL16A1, TMEM43, CRAT, PPM1M, NFKBIA, ASPH, AS3MT, TRA2A, RRBP1, LRRC8A, PTPN21, KCTD5, SPAG5, PDLIM4, ASF1A, IL13RA1, USP19, VWA5A, TPX2, TEX9, PLCD4, SKAP2, GSTA4, NUDT12, GFAP, DBI, STXBP4, FBXO3, GDPD2, SLC14A1, DDIT4, PROS1, DGAT1, CAPN7, RPA2, MEST, TGFB3, FZD4, KLHL5, HEY2, CBFB, SESN1, SGPL1, GUSB, TMEM176A, MFN1, MAGED2, FZD7, PNPLA2, CDC45, GJB6, FKBP14, DHRS1, MERTK, AQP11, SMPDL3B, NUMA1, RDH14, C4B, ACER3, ECHDC2, CAPN2, NXT2, IFITM2, DENND2B, CAMK2D, ARMC8, CTTN, TMOD3, LGALS3BP, RHOJ, ATP6V0E1, ACADVL, RIN2, TRAM1, OLFML1, EPAS1, SREBF1, ITPRID2, PRELP, BTG1, CNN3, NFE2L2, LAMA2, NAGA, TMIE, ARSA, ATE1, SNTA1, ATF5, S100A6, GSTM1, HUS1, LGALS1, ABHD14B, SCRN2, FAHD2A, DAB2, ACOT11, SSBP1, PPOX, UBE2F, CHIC2, PYGL, TSPO, VAMP8, ZMPSTE24, NUP98, RAB29, FIP1L1, CHD1L, EZR, PABPC1, MGST1, STARD5, PTER, CYBA, PBXIP1, GLIS2, HDHD5, CCN1, IFITM3, TRIM21, LAMP2, LIMD1, MKLN1, CDK5RAP2, ETNPPL, OGT, SMOX, MSX1, AFF1, PLSCR1, HTRA1, COTL1, PLIN3, NEK9, MICAL1, SLC2A10, UPP1, BLOC1S5, CYB5R3, RAPGEF3, NEO1, GJB2, GRN, TSC22D3, CD63, HSD3B7, APOE, MSRB2, PIAS3, EGLN3, ASH1L, MAGI1, SULT1A1, SMARCD2, SRSF10, MANBA, TRPM3, DOCK1, GBP2, HSPB6, FBXO44, GABRG1, CRYZ, BCL9L, NUP93, NUDT6, NDE1, C2, HMGCL, FGFR1, CPT2, GALNT1, RFTN2, LTBP3, BAG3, USP24, KIF1B, SDC4, PEX11A, ZFP36, PKD2, TRIOBP, GPSM2, ARMC9, LYPLA1, GNS, OPLAH, SFMBT2, ACADM, TCN2, PARVA, RIDA, EXD1, ING3, PIGH, MSN, NAT2, LMNA, TPMT, FGF1, EMP1, PCDH20, OSMR, SLC19A2, RCBTB2, CCND3, CEBPA, TXNIP, ACOT1, B2M, CTSZ, HSPA2, POMT1, HMGCS2, CBX5, AIFM1, ITIH3, GPT2, SLC22A4
Column: NIHMS661879-supplement-10.xlsx-Blue_AstrocyteEnriched-Gene
Caption: including Drd2, Drd1, Gpr6, Actn2, Pde10a, Adora2a, Ppp1r1b (Darpp-32), Cnr1, and Rgs9 (Figure 7H; **Supplemental Table 2**)

Genes (48): CASP1, WDR6, TLR7, SLC7A7, S100A11, C1QB, MAN2B1, SLA, SPP1, GPX3, C1QA, SMOC1, APOC1, IFITM3, CYBA, IFI30, LCP1, CD63, BNIP2, SAMSN1, TSPO, GRN, ALOX5AP, CTSS, APOD, SLC27A2, CD14, LHFPL2, VKORC1, AHI1, LAPTM5, MYO1F, HK2, TMEM176A, B2M, S100A8, S100A6, FYB1, TGFBR2, HAP1, PRDX4, TYROBP, CAPG, VAMP8, TGFBI, RNASET2, LY86, AIF1
Column: NIHMS661879-supplement-10.xlsx-Blue_TypeIMicroglia-Gene
Caption: including Drd2, Drd1, Gpr6, Actn2, Pde10a, Adora2a, Ppp1r1b (Darpp-32), Cnr1, and Rgs9 (Figure 7H; **Supplemental Table 2**)

Genes (31): RRBP1, RIDA, VWF, FGFR1, RNASE4, ITGB4, DDIT4, ARHGEF6, PIGF, SDC4, SMOX, SLC14A1, EEF1D, HTRA1, VIM, BBOX1, CCND3, MSN, CAPG, NUMA1, AEBP1, CAPN2, PTPA, PBXIP1, EZR, VAT1, FXYD1, SCP2, GFAP, APOD, LHFPL2
Column: NIHMS661879-supplement-10.xlsx-upAging_copperHomeostatisMT1-Gene
Caption: including Drd2, Drd1, Gpr6, Actn2, Pde10a, Adora2a, Ppp1r1b (Darpp-32), Cnr1, and Rgs9 (Figure 7H; **Supplemental Table 2**)

Genes (90): FUS, ERCC3, USP11, GPAA1, CSF1, PLAGL2, STX18, PRPF8, CCND3, SDC4, GNAI2, EIF4EBP1, IER3, APOE, PLIN3, BLMH, ZFP36, NUMA1, SAP30, ZYX, RCC1, TYK2, MCM7, IL13RA1, SMARCD2, IRF1, RBAK, MCRS1, ACIN1, FLOT1, GDI1, KIF1B, LAMA2, BIN1, PSMD5, HDAC7, LMNA, PAFAH1B3, ILF3, DNM2, SUMO3, MDK, AEBP1, MXD4, MNT, TAP2, ALOX5AP, ASL, KLF6, HSP90AB1, SRSF3, CITED2, ULK1, PCGF2, TAF15, RAB5B, NUP98, SRSF10, TTC3, MVP, EZR, ARL2, RAB32, RAB5A, DCTN4, SYPL1, ANXA11, STX5, CAPG, HDAC6, ING1, PRKD2, USF2, CLIP1, MSN, GRB10, VAMP8, NFYC, ACTN4, IFNGR2, STAG2, FEN1, PRKAR1B, DNAJB1, GALNT10, LGALS3BP, EMD, LMNB1, ETS2, CLN3
Column: NIHMS661879-supplement-10.xlsx-Blue_ActivatedMicroglia-Gene
Caption: including Drd2, Drd1, Gpr6, Actn2, Pde10a, Adora2a, Ppp1r1b (Darpp-32), Cnr1, and Rgs9 (Figure 7H; **Supplemental Table 2**)

Genes (87): HNRNPUL1, ELF2, NFKBIA, MRPS31, COLGALT2, CHUK, KDSR, CD83, CBFB, CYB5R3, FBXO7, CTTN, TXNIP, ADH5, RHOBTB3, TCF12, CDKN1C, ABCA2, ERG, COL16A1, GNAI2, RIN2, CP, ABL1, MTRR, WT1, CREB5, RCBTB2, HIP1, AFF1, EVI2A, NUP133, RRBP1, SPART, GREB1, BACH1, NFE2L2, ADIPOR2, NDRG1, CBS, TOPORS, FGF1, ITGAV, DBI, GNG11, TAX1BP3, CRYAB, HSPA2, IRF2, MNT, EMD, PDE4A, RPL30, SCP2, ZMPSTE24, TAF12, PSIP1, MAGED2, LAMP2, LBR, DOCK1, P2RX4, MICU2, TRA2A, ANXA5, PLPBP, CDH19, CREB3L2, CD9, ACADM, TRAM1, THBS2, FZD7, CUL7, CDS2, NKX2-2, TOB1, PAF1, BIN1, BTG1, ENSA, ITPRID2, ITGB1, HBP1, SFRP1, SNAP23, ANXA4
Column: NIHMS661879-supplement-10.xlsx-Blue_OligoUpAging-Gene
Caption: including Drd2, Drd1, Gpr6, Actn2, Pde10a, Adora2a, Ppp1r1b (Darpp-32), Cnr1, and Rgs9 (Figure 7H; **Supplemental Table 2**)

Genes (28): BCL6, ANGPTL4, EPAS1, CDKN1A, IFITM3, IFITM2, ICAM1, BAG3, NFIL3, CCN1, CEBPB, EMP1, RGS1, ZFP36, TIMP1, VIM, RNASE4, SAT1, SMTN, ANXA2, LGALS3, SHC1, DNAJB1, CP, CHI3L1, PLSCR1, SERPING1, VWF
Column: NIHMS661879-supplement-10.xlsx-Blue_TypeIIMicroglia-Gene
Caption: including Drd2, Drd1, Gpr6, Actn2, Pde10a, Adora2a, Ppp1r1b (Darpp-32), Cnr1, and Rgs9 (Figure 7H; **Supplemental Table 2**)

Genes (217): GPLD1, FBXO7, SLC35E3, GSX1, KLHL5, EMILIN2, VKORC1, WLS, NEMF, USP18, CLASRP, CD68, ARRDC2, MIF4GD, ELF1, PLCG2, DCTN4, PTPRO, SLC12A2, POLR3E, LBR, CHUK, ZYX, SLC38A2, DNM2, NKX2-2, ITGB1, CUX2, EHD1, YIF1A, APOD, OTUD7B, FOXN3, RBM28, PIGF, H1-2, UBQLN1, DUSP16, CNOT6, TRIM36, CD9, PLPP2, NPM3, RHOBTB3, ITPR2, DHX37, KIF1A, EN2, CEP97, RPS6KB1, TAP2, CRYAB, GALNT10, OSBPL1A, ITPK1, PROX1, NSD1, ONECUT2, ZFP64, ILF3, FGF7, TIMP2, ROCK1, KMT5A, SLC35A5, CDC37L1, BLM, TIRAP, SH3GLB1, STAT1, ZDHHC24, FAH, LSM3, RPS3, GPSM2, CORO1B, APBB2, NEK3, PABPC1, ADSS1, SRI, RAB4B, CEMIP2, COL9A2, ABCB10, MMP2, RAMP2, CYP27A1, TCF12, MTHFSD, CLN3, PPFIBP2, MAN2B1, RNF135, PLEKHF1, ANXA11, C1QL3, EVI2A, GNG4, CACNB4, RAD51D, CCL3, XRCC3, CDKN1C, LZTS2, LAMP2, SNAP23, STARD3NL, RBL2, PRKCQ, ARID4B, CTSS, EDIL3, SGPP1, TCTA, SPHK2, POP4, ZNF276, SLC25A38, RNF43, ITGB4, MYT1, TJAP1, S100A6, BPNT1, USF2, ADAMTS4, C1QB, TSSC4, ACY3, ARHGAP17, SGK2, MTA3, AIG1, STMN4, SS18, CREB3L2, KIF1B, OSTF1, PALS1, BIN1, SCARB2, MED30, QPCT, NDRG1, ARL2, ADIPOR2, RAB32, GNG11, CDS2, ARPC1B, LSM5, STARD13, SEL1L, VAT1, HDAC1, TRUB2, ABL1, PLEKHA2, LAPTM5, MICU2, TYROBP, DCPS, ABCA2, DDC, BMI1, HACL2, CTSL, PLOD3, CTSK, DDX52, PLXNB3, SYNGR1, ENPP4, SGK1, TUT4, TCIRG1, ANLN, CD2BP2, BMP4, LHFPL2, NFE2L3, RBM3, ACER3, LY86, P2RX4, GAB3, SRSF6, DGKA, RHOU, PGD, CPSF2, NEDD1, CDR2, ENTPD5, UBE2F, IRX1, CAPN5, ILK, SPART, NFIL3, PLD1, TMEM98, PIK3R3, CNTN3, CELA1, GSS, ELMO1, RAN, MATN4, C1QA, MPHOSPH6, EHD4, PCOLCE2, CSF1, S100A13, PAF1
Column: NIHMS661879-supplement-10.xlsx-Blue_OligoEnriched-Gene
Caption: including Drd2, Drd1, Gpr6, Actn2, Pde10a, Adora2a, Ppp1r1b (Darpp-32), Cnr1, and Rgs9 (Figure 7H; **Supplemental Table 2**)

Genes (31): HSPA2, LHFPL2, IFI30, CD68, ALOX5AP, ADIPOR2, MCM7, CRYAB, ITPRID2, TGFBR2, BTG1, NFKBIA, LCP1, TYROBP, SMTN, LAMP2, ACTN4, CTSH, RGS1, PABPC1, CTSS, SPP1, TLR2, ADAM28, FOXN3, LAPTM5, CAPN2, GNG11, AIF1, FYB1, CD14
Column: NIHMS661879-supplement-10.xlsx-Blue_UpFrontCtxEarlyAD-Gene
Caption: including Drd2, Drd1, Gpr6, Actn2, Pde10a, Adora2a, Ppp1r1b (Darpp-32), Cnr1, and Rgs9 (Figure 7H; **Supplemental Table 2**)

Genes (67): TREM2, IL1B, CH25H, APBB1IP, SREBF1, TIMP1, CAV3, ABCA2, SIRT1, PON3, APOD, SGPL1, GRN, APBB2, TCN2, TAP2, SLC11A1, CBS, CTSS, GBP2, APOC1, TOMM40, ENPP1, PNMT, SEL1L, BLMH, HFE, NAT2, SAMSN1, FADD, MAPT, PIK3R1, BIN1, BAG3, C4B, DNAJC12, ICAM1, C2, USF2, NFKBIA, AR, HK2, F13A1, APOBEC1, FAS, AKAP8, DNM2, GSTM1, FGF1, UBQLN1, CD14, LMNA, POMT1, PRKAB2, WRN, HMGCS2, USF1, LIPE, CSF1, OPTN, CCL3, SLC2A2, FLOT1, APOE, NR1H2, THEM5, GRB10
Column: NIHMS661879-supplement-10.xlsx-Blue_ADPossible-Gene
Caption: including Drd2, Drd1, Gpr6, Actn2, Pde10a, Adora2a, Ppp1r1b (Darpp-32), Cnr1, and Rgs9 (Figure 7H; **Supplemental Table 2**)

Paper: PMC4386927 (part 2 of 2)
